Source: Rummagene, which extracts columns of genes from supplementary tables. Genes are given as human symbols even where the study used another organism, and not in the table's order.

Genes (6): ACTB, IGFBP5, IL6, IRS2, PTPN11, SOD2
Column: Supplementaryfile1.docx-0-Name

Paper: PMC12265953
